Paper: PMC13336115
Gene lists read by software from the paper's tables and supplementary files (Rummagene). Names were converted to human gene symbols, whatever the organism studied; row order is not kept.

Column: ADVS-9999-e76345-s001.docx-0-Gene_name; ADVS-13-e76345-s001.docx-0-Gene_name
Genes (35): RNASE1, TNFRSF6B, IGDCC4, CHI3L1, KLK7, HAVCR1, ACRV1, CCER2, PTPRS, CDH15, TNNI3, HSPB6, MAMDC2, NPTX2, ANGPT2, ADGRG2, EDA2R, GAST, WFDC2, LTBP2, MMP12, FASLG, IGFBP7, CNTN5, DSG4, ADGRG1, REN, GDF15, NCAN, WNT9A, NUDT15, VSIG2, BCAN, KIT, IGFBP4

Column: ADVS-9999-e76345-s001.docx-1-Gene_name; ADVS-13-e76345-s001.docx-1-Gene_name
Genes (213): CHI3L1, CDH15, UBQLN3, FLT4, C1QA, CHCHD10, WASF3, DDX53, SIL1, SHH, GDF15, VWC2L, TNXB, RFC4, TBR1, ADGRE1, CST5, RAD23B, ANXA5, WNT9A, NPHS1, MUC13, IL10RA, REN, ACRV1, WFDC2, HEG1, ADGRG2, TNFRSF6B, HEPACAM2, CD302, DSG2, VSIG2, BLMH, AMBP, LAMP1, ENTPD5, FGL1, FH, LTBP2, TFPI2, PSAPL1, IGDCC4, NRCAM, METAP1, CNTN5, MRPS16, POMC, SLC44A4, TPK1, PCSK9, KRT19, THRAP3, TNFRSF10B, CELSR2, CXCL13, SLC1A4, RNASE1, KLK7, TNNI3, DYNLT3, MSTN, IL36G, LRRN1, PRR4, RGS8, NCAN, TREML2, ZBTB16, IL5, VSIG10L, ADAMTS8, IGF1R, ATP5PO, LPA, GP2, ENPEP, UPB1, SERPIND1, APOC1, NOTCH1, HSPB6, ENTPD6, IL33R, ANG, PRSS8, CTNNA1, IGFBP7, BTN1A1, PHYKPL, CSF3, ACTN4, ELOB, FGF20, SBSN, TP53, ADAMTSL4, C1QTNF9, ULBP2, IL18, VCAN, MAPT, CD34, TYRP1, FBN2, RAB39B, AMIGO2, ZNF75D, TACSTD2, SCN3B, EDA2R, VWA5A, OPTC, SERPINA7, CEACAM5, PGA4, MFAP4, SCGB3A1, DDAH1, KIT, ICAM5, PTPRS, AMFR, NRTN, BPIFB1, MSR1, RGL2, FABP9, SUSD2, CLEC1A, SPRR1B, ANGPT2, CCDC134, DPP10, C7, HAVCR1, HGFAC, HRC, TP53BP1, ACAA1, SFRP4, CHAD, CD82, KIR2DS4, SPINK5, GPC5, CLEC3B, ERBB3, FGF16, BCAN, ANPEP, PPIF, TFPI, EPHX2, NID2, NPTX2, NFATC3, GAST, NUDT15, CD8A, FASLG, FABP2, AP3S2, SERPINB5, PLAU, ERMAP, TFF1, IL22, WIF1, MAMDC2, BSND, CD200, NOS1, PCDH12, IL20RB, CTSH, FUT8, NTF4, CHIT1, MLN, AIF1L, FOS, IGFBP4, CHRDL2, CD63, MEPE, ITM2A, UMOD, IL21R, MMP12, S100A13, CPM, GIP, GAS2, UXS1, MAPK13, CNTN1, IL2RA, LRTM2, NELL2, TSHB, NPPB, GAGE2A, ADGRG1, IVD, SCG3, TNFRSF9, CA8, PRSS22, CCER2, APBB1IP, LILRA5, PDE1C

Column: ADVS-9999-e76345-s001.docx-2-PROTEIN; ADVS-13-e76345-s001.docx-2-PROTEIN
Genes (20): CD8A, RNASE1, CNTN1, FGL1, NPPB, MLN, PSAPL1, CST5, CNTN5, IGFBP7, TNFRSF10B, TNXB, CHIT1, FLT4, GDF15, SFRP4, HAVCR1, SERPINA7, CD200, BCAN

Column: ADVS-9999-e76345-s001.docx-8-Locus; ADVS-13-e76345-s001.docx-8-Locus
Genes (13): ALPL, ARHGEF26, BET1L, NLRP6, SMC2, TMEM170A, ACTR2, HMGB1, PRRX1, LPA, IL6, PALMD, NAV1

Column: ADVS-9999-e76345-s001.docx-9-Locus; ADVS-13-e76345-s001.docx-9-Locus
Genes (254): MTA1, CDC27, CEP83, ST3GAL6, WARS2, PHF2, NFATC1, MTA3, GPC6, MFSD6, MAF, TP53INP2, SOCS3, PLCE1, FBN2, SLC66A3, ATG7, POGLUT3, PRMT5, FTO, VCAN, RNF144A, RNF144B, LYZL1, LRMDA, LPA, ABO, CDK6, RPS23, LRP12, SLC39A8, DAP, SPRY2, HNF1A, ELMO1, SYN3, NF1, DGKB, ZFPM1, TBX20, PDGFRA, FN1, AFAP1, CCDC34, PALLD, ZNF512B, FAM110B, ASCC2, PTK2, KYAT3, PDGFD, TSEN15, TRIM59, PDE7B, MAML2, BCAR1, ZFPM2, WWTR1, PDGFA, PHACTR1, ADAMTS5, PDGFRB, ANGPTL4, ATP2B1, MEGF9, MECOM, CEP170, POLR1F, NYAP2, CYP2D6, GLI3, CFAP95, PLEC, EBF2, GCKR, CYP24A1, FAM168A, DST, FAM107B, ZEB2, RGS14, TRIOBP, CDH2, OR8A1, SPDYE17, NKX2-5, BCAT1, PODXL, TMEM18, ZNF827, TNFSF12, PPP1R3C, LMO4, SARM1, STN1, RNF213, PPTC7, MAP3K7CL, SMC2, WASF2, CERS2, SORBS1, SDK2, COLEC11, NMBR, STRN, LTBP4, FADS1, FAT4, RNFT1, FLNB, DDAH1, KCNJ2, APCS, PLEKHM2, MFHAS1, SMG6, DLC1, MAD2L1, IL6, RBM38, MYEOV, CDKN1A, ATP13A3, CCDC188, ZPR1, C11orf58, FGF23, NOL4L, BRCA1, EIF5AL1, CACNA1C, HMGCR, NKX2-6, RASSF6, MUC4, LRRFIP2, SEMA3C, ADRB1, APOB, HEATR1, STAG1, GATA2, CIMAP1A, HMGA2, MTAP, HAS1, CNTN2, SIRAL2, KLF2, SCAF1, TP53BP2, RAP1GAP2, ANLN, TNS1, SORL1, ENPP1, SLC35F1, SGCG, ABCG8, DLST, ABL1, PALMD, ACAN, FNDC3B, LYPLAL1, TBX4, AKAP13, TRIB1, ARID1B, CHST3, HEY2, PRRX1, COMP, SLC25A26, SREBF1, TNS2, ANKH, ALDH1A2, FARP1, LDLR, PCSK9, ACTR2, NAV1, ISL1, MYOCD, ADAMTS7, MAML3, FES, HAO1, COBL, PSRC1, ASXL2, CFHR2, SIPA1L1, CMKLR1, GLIS1, ANKS3, CHD4, DLG5, ARHGAP24, SVIL, IL6R, HHEX, NOTCH4, TTC32, APOH, CTAGE1, TMEM100, JAG1, LEF1, UGT2B15, ALPL, S1PR2, SCARB1, SMAD9, DYSF, PIP5K1B, ODF2L, TMED2, BAHCC1, LPL, ZNF219, UMPS, LYSMD4, FAM171B, EBF1, SUFU, SHROOM3, CREB5, STARD9, MYC, DAAM1, SMAD3, MRC2, TPPP, PDE3A, COL4A2, MYLK4, SGCB, MARK3, CDK8, SLC6A15, PRDM16, PCSK6, ERG, FER, JMJD1C, ADTRP, CEP120, CUBN, ARHGEF26, NFATC4, HAUS6
